Source: Rummagene, which extracts columns of genes from supplementary tables. Genes are given as human symbols even where the study used another organism, and not in the table's order.

Genes (73): PHLDA1, SCG3, TLNRD1, CENPF, CDK1, ETV4, ENO2, NKX2-1, ORC6, FOXM1, SKA1, TK1, ASF1B, PRC1, EGR1, SPRY4, ALDH1A3, ARPC5L, TMPRSS2, BIRC5, BUB1B, DUSP5, CDKN3, GDF15, NKX3-1, DUSP4, FKBP5, DLGAP5, CHGB, ELAVL4, KIF11, UPP1, DTL, ASPM, PLK1, KLK2, LRP8, PMAIP1, PMEPA1, PTTG1, ETV5, DUSP6, CENPM, STEAP4, CEP55, YRDC, RAD54L, TRIB3, PBK, RRM2, CDCA3, KLK3, MAFF, PLPP1, IER3, KIF20A, PCLAF, SYP, CHGA, SPRED1, NUSAP1, MAP2K3, TOP2A, SPRY2, MYEOV, SCN3A, CDC20, RAD51, MCM10, CDCA8, PCSK1, C3orf52, CHRNB2
Column: ccr-21-4289_supplementary_tables_ts1-13_suppts1-13.xlsx-Table_S13-Unnamed_1
Caption: Click here for additional data file

Paper: PMC9365375
